Gene lists read by software from the paper's tables and supplementary files (Rummagene). Names were converted to human gene symbols, whatever the organism studied; row order is not kept.

Genes (7): CCL19 CCL21 CXCL1 CXCL12 CXCL13 CXCL2 IL22
Column: Table_1.docx-0-Name
Caption: target genes was determined using the comparative 2−ΔΔCt method. Primers used are listed in **Supplementary Table 1**  Click here for additional data file

Paper: PMC8320848
